Source: Rummagene, which extracts columns of genes from supplementary tables. Genes are given as human symbols even where the study used another organism, and not in the table's order.

Genes (9): BRD1, CAMK1D, CNKSR3, FAM227B, KDM4C, LONP2, PRP4K, SAMSN1, SLC41A3
Column: mmc4.xlsx-Supp_Table_3-Gene_symbol
Caption: to intra-protein crosslinks. In total, 16 AltProts were found to interact with RefProts (see **Table S3**)  Table S3. List and complete description of the AltProts identified to be crosslinked to a reference protein (RefProts), related to Figure 6

Genes (69): ACTB, ACTN1, ASCC1, ATP1B3, ATP5F1A, ATP5F1B, AZI2, B2M, CACNA1A, CACNG3, CAMSAP1, CCDC144A, CCNL2, CDIN1, CENPN, COX4I1, CYP1A1, DENND4A, EFCAB8, EMC8, FAM3C, FCER2, GAPDH, H1-4, H3-3A, H4C6, HLA-A, HLA-B, HOOK3, HSD17B12, HSP90B1, HSPA5, HSPD1, HYOU1, IFT81, IL31RA, IMMT, ITGA5, KCTD19, KRT8, KRT84, LGALS1, LRRC17, MACO1, MFSD11, MMRN1, MX1, MYH9, NR2C2, PAEP, PAPSS2, PDE6C, PDIA3, PDIA6, PHB2, PLEC, PRELID3B, RPS6KB1, SEC61B, SIRT6, SLC25A5, SLFN14, SMC2, TMEM67, TP53BP2, TTC13, VAMP1, VIM, YWHAQ
Column: mmc3.xlsx-Supp_Table_2-Protein_A
Caption: the crosslinked peptides and build protein interaction maps. A total of 220 crosslinks (see **Table S2**)  Table S2. List of protein-protein interactions (PPIs) identified, related to Figure 5For each PPI, the XlinkX score, type of crosslink, number of crosslinking spectrum matches (CSMs), proteins involved, and the subcellular compartment in which it was found are displayed

Genes (74): ACTB, ACTG2, ARHGEF2, ARIH2, ATF4, ATP1B3, ATP2A2, ATP5F1A, ATP5F1B, ATP5PB, ATRX, B2M, BMERB1, CANX, CCDC121, CCDC89, CCL26, COX7B, CYP3A43, DDX50, DYNC2I1, ELP3, EMC2, ERN1, FAM3C, FGD6, FRYL, H1-4, H2AC25, H2AJ, H4C6, HCRTR1, HLA-A, HLA-B, HSD17B12, HSP90B1, HSPA5, HSPD1, IGSF22, IMMT, ITGB1, KRT8, KRT84, MACF1, MRGBP, MYH9, ORC1, PARP1, PDIA3, PDIA4, PDSS2, PHB1, PLEC, PLEKHO1, PRKAR1B, PRKX, PTN, RAB11FIP4, RAB40C, RAB8A, RALA, RIBC2, SEC61B, SLC25A5, SLC25A6, SMARCA1, SRGAP2, SYNPO2L, TAF4B, TRIT1, ZDBF2, ZNF292, ZNF385D, ZNF667
Column: mmc3.xlsx-Supp_Table_2-Protein_B

Paper: PMC9971881
